Source: Rummagene, which extracts columns of genes from supplementary tables. Genes are given as human symbols even where the study used another organism, and not in the table's order.

Genes (11): CD38, CCR6, CXCR5, CD4, CD27, SDC1, CCR7, CD8A, CD19, CCR4, CXCR3
Column: 13075_2020_2234_MOESM7_ESM.docx-0-Panel_1_helper_T_cell_and_follicular_helper_T_cell
Caption: Additional file 7: Supplementary Table 1. Antibodies used in FACS analysis

Paper: PMC7298936
